Paper: PMC10799404
Source: Rummagene, which extracts columns of genes from supplementary tables. Genes are given as human symbols even where the study used another organism, and not in the table's order.

Column: 40478_2024_1722_MOESM4_ESM.xlsx-most_common_mutations-Gene
Genes (7): TP53 EGFR NF1 TERT PTEN CDKN2B CDKN2A

Column: 40478_2024_1722_MOESM4_ESM.xlsx-mutation_frequencies-Gene
Genes (31): SETD2 JAK2 FGF3 CCND1 GNAS DNMT3A FGF19 ATRX PIK3R1 KRAS CDK4 TERT MDM2 MTAP PIK3CA SOX2 PTEN TP53 PDGFRA CDKN2A KIT FGF4 EGFR CDKN2B SMO RB1 BCOR NF1 FLCN WT1 FANCA
